Gene lists read by software from the paper's tables and supplementary files (Rummagene). Names were converted to human gene symbols, whatever the organism studied; row order is not kept.

Genes (26): CEACAM21, CSF2RA, CTLA4, EFEMP1, EREG, FCGR2A, FOSL1, FOXD1, FPR1, GAS1, HLA-F, HPSE, HSD17B2, IL10, IRF1, LOX, LRRC15, OSMR, RGS2, SIRPG, SPHK1, TBX1, TLR6, TNC, TNFAIP6, VIM
Column: Table_4.xlsx-unicox-Table_S4_26_prognosis-related_mRNAs_identified_from_the_hub_genes_within_the_yellow_module
Caption: integrative procedure for identifying the optimal IRS with the highest accuracy and stability ( **Table S4**)  Click here for additional data file

Genes (28): ABAT, ABCD1, ABHD3, ACADM, ACAP1, ACP5, ACTN4, ADAM28, ADAMTS3, ADRM1, AICDA, AIF1, AIM2, AKT3, ASB2, ASGR2, ATM, B3GAT1, BTN2A2, CBX6, CCL3L1, CCR2, CD22, CD70, CREB5, CYP27A1, GIPR, IL17A
Column: Table_3.xlsx-immune_cell-Unnamed_1
Caption: immune cell-related signatures were obtained from the study of Charoentong et al. (12) ( **Table S3**)  Click here for additional data file

Genes (27): ADAM12, AHCYL1, AHNAK, AHSA1, APOL3, AQP9, AXL, BIRC3, C1QC, CASP3, CCL1, CCNA2, CD101, CD14, CD180, CD72, CDA, CDK5R1, CFP, CPA3, CSRP2, CYBB, DAB2, DDX55, IL17RA, SMCO4, TBX21
Column: Table_3.xlsx-immune_cell-Unnamed_2
Caption: immune cell-related signatures were obtained from the study of Charoentong et al. (12) ( **Table S3**)  Click here for additional data file

Genes (27): ADAM8, ADCY9, ALDH1A2, ARHGAP10, ASGR1, BRIP1, BST2, BTN3A2, C1GALT1C1, C2CD4A, C5orf15, CAPG, CASQ1, CCL14, CD109, CD2, CD79B, CDKN3, CHST15, CLEC5A, CMA1, DAPK1, DDX17, DYRK2, IRAG2, NIBAN3, PDCD1
Column: Table_3.xlsx-immune_cell-Unnamed_3
Caption: immune cell-related signatures were obtained from the study of Charoentong et al. (12) ( **Table S3**)  Click here for additional data file

Genes (28): AHCYL2, ALDH3A2, AQP3, ATP10D, BCL6, BLK, C1orf54, C2CD4B, CCL20, CCL23, CCL3L3, CCT6B, CD1D, CD300E, CD86, CDH2, CDHR1, CLCN5, CNPY3, CTSG, DLC1, F13A1, FCRL1, FOSB, FOXP3, HIGD1A, RPL37A, S100A12
Column: Table_3.xlsx-immune_cell-Unnamed_4
Caption: immune cell-related signatures were obtained from the study of Charoentong et al. (12) ( **Table S3**)  Click here for additional data file

Genes (28): ALCAM, ALDH9A1, APOBEC3A, ARHGAP15, C3AR1, CA2, CARD8, CCL26, CCL4, CD19, CD200, CD207, CD37, CNPY4, CRTAM, CXCR4, DARS1, DCAF12, DNAJC12, ENPP1, FCER1G, FCRL3, IDH3A, ITGA4, NOTCH3, PGGHG, RRP12, UPK3A
Column: Table_3.xlsx-immune_cell-Unnamed_5
Caption: immune cell-related signatures were obtained from the study of Charoentong et al. (12) ( **Table S3**)  Click here for additional data file

Genes (28): ACTG1, AKR7A3, ALOX15, B3GALNT1, BMI1, CASP5, CCL18, CCL5, CCR5, CD300LB, CD302, CD3D, CD83, CPM, CREB1, CSF2RA, DOCK9, DRC2, DUSP6, DYNLL1, FCER1A, FCGR2A, FCGR3B, FCRL5, GPR183, IL3RA, L1CAM, MS4A1
Column: Table_3.xlsx-immune_cell-Unnamed_6
Caption: immune cell-related signatures were obtained from the study of Charoentong et al. (12) ( **Table S3**)  Click here for additional data file

Genes (28): AMT, ANXA5, ATP5F1B, BBS12, BZW2, CCNB1, CD160, CD209, CD3E, CD84, CEACAM3, CNR1, CRTC2, CTSZ, EXOSC9, FCGR2B, FCN1, FCRL4, FCRLA, FGF7, GNAI1, GPR137B, GPRC5C, LIPA, MAGED1, MMP25, NR4A3, TNFRSF17
Column: Table_3.xlsx-immune_cell-Unnamed_7
Caption: immune cell-related signatures were obtained from the study of Charoentong et al. (12) ( **Table S3**)  Click here for additional data file

Genes (26): ARL1, ATP5MG, ATP6V1B2, BST1, CCR7, CD33, CD3G, CD55, CD63, CNR2, CRTC3, CXCL1, EZH2, FCGR3A, FGF2, FKBP4, FTL, GRIN1, HAL, HDAC9, IL17C, LAMP3, LRP1, MYC, NUCB2, ST3GAL6
Column: Table_3.xlsx-immune_cell-Unnamed_8
Caption: immune cell-related signatures were obtained from the study of Charoentong et al. (12) ( **Table S3**)  Click here for additional data file

Genes (28): ATIC, ATP6V1A, CD151, CD36, CD69, CFL1, CFLAR, COL4A1, CSF2, CYTH1, DEPDC5, DUSP2, EIF1, FERMT3, GDE1, GLUD1, GNG7, GPR18, HDGFL2, HLA-DQA1, HLA-E, HSPA6, IL17F, INKA2, LRRC42, NRP2, OFD1, RUNX2
Column: Table_3.xlsx-immune_cell-Unnamed_9
Caption: immune cell-related signatures were obtained from the study of Charoentong et al. (12) ( **Table S3**)  Click here for additional data file

Genes (28): ATP5F1A, BCL2L1, CD47, CD8A, CDK5, CEBPA, CMKLR1, CYLD, DAXX, DAZAP2, EIF4A1, ESCO2, FFAR2, GM2A, GPSM3, HVCN1, IL17RC, IL34, ITGA9, KLRC1, KRT86, MARCO, MICAL3, OGT, OSBPL1A, PDE6C, PORCN, SORL1
Column: Table_3.xlsx-immune_cell-Unnamed_10
Caption: immune cell-related signatures were obtained from the study of Charoentong et al. (12) ( **Table S3**)  Click here for additional data file

Genes (28): ADA2, C1QB, CAPZA1, CD48, CETN3, CTBS, DAPP1, DGKH, ELMO2, ETS1, FPR1, FUT4, GUSB, IL10RB, IL17RE, IL18BP, MAK, MLST8, MMP12, NCOA4, PDE4B, PDIA4, PKD2L2, PSMC4, RNASE3, RUBCN, SOX5, SPIB
Column: Table_3.xlsx-immune_cell-Unnamed_11
Caption: immune cell-related signatures were obtained from the study of Charoentong et al. (12) ( **Table S3**)  Click here for additional data file

Genes (27): CD52, CLEC10A, CSE1L, CXCR1, DLL4, ELMOD3, EXO1, FCRL6, FPR2, FYN, GPR65, HLA-DOB, ICAM2, IL1RN, IL23A, IL4R, KLRF1, LILRA5, MNDA, NCF1, NEFL, PHLDA1, S100A4, SERTAD2, SNURF, STAT5A, UPP1
Column: Table_3.xlsx-immune_cell-Unnamed_12
Caption: immune cell-related signatures were obtained from the study of Charoentong et al. (12) ( **Table S3**)  Click here for additional data file

Genes (26): CD53, CLEC4A, DPYD, ENTPD5, EXOC6, FLT3LG, FRAT2, GEMIN6, GLIPR1, HIVEP2, IL21R, IL32, IL5RA, ILDR1, ITGAL, LGALS1, MRC1, NOL11, PDGFRL, PLA2G4A, RDX, SIGLEC8, SIRPA, SPCS3, STAT5B, STEAP4
Column: Table_3.xlsx-immune_cell-Unnamed_13
Caption: immune cell-related signatures were obtained from the study of Charoentong et al. (12) ( **Table S3**)  Click here for additional data file

Genes (28): CCNA1, CD59, CSF1R, ERBB3, GNLY, GPR27, GSS, GZMM, IARS1, ITGAM, KIR2DS1, LAMP2, LONRF3, MAPK7, MARCKSL1, METTL21A, MGAM, MS4A6A, NTRK1, P2RY10, P2RY14, PNOC, PTGS1, RAB27B, RRAGD, SLC6A4, TLR9, TMED2
Column: Table_3.xlsx-immune_cell-Unnamed_14
Caption: immune cell-related signatures were obtained from the study of Charoentong et al. (12) ( **Table S3**)  Click here for additional data file

Genes (27): BTNL8, C5AR2, CD6, CEACAM8, CTSS, DACH1, ENG, F11R, FCRL2, GPT2, HAPLN3, IFITM2, ITK, KIR2DS2, KLHL7, LILRB5, MBP, PARVG, PELO, PTGS2, RARA, RBMS3, REPS1, SH2D6, SP100, TACSTD2, TOGARAM2
Column: Table_3.xlsx-immune_cell-Unnamed_15
Caption: immune cell-related signatures were obtained from the study of Charoentong et al. (12) ( **Table S3**)  Click here for additional data file

Genes (26): BACH2, CD68, CLIC2, CXCR2, DAPK2, EGR3, FCAR, GZMA, HLA-DMB, INPP5F, ITGB1, KIF11, KIR2DS5, KLRG1, KRT80, MMP15, NOS2, PLEK, PSAP, RNASE2, RNF125, RNF128, SCG2, SYNM, TNIP2, TXNIP
Column: Table_3.xlsx-immune_cell-Unnamed_16
Caption: immune cell-related signatures were obtained from the study of Charoentong et al. (12) ( **Table S3**)  Click here for additional data file

Genes (26): ABCA1, ADGRE3, CAVIN2, CD7, COX7A2L, CR2, CYRIA, DPP4, GZMH, HLA-DPA1, HSPA4, IGF1, ITGB2, KNTC1, LAMC1, MS4A2, PILRA, PNPLA6, PRSS23, PTGER2, RAB38, SIGLEC1, SRA1, STAP1, TMPRSS3, TNFRSF10C
Column: Table_3.xlsx-immune_cell-Unnamed_17
Caption: immune cell-related signatures were obtained from the study of Charoentong et al. (12) ( **Table S3**)  Click here for additional data file

Genes (23): ABCB1, BASP1, CD96, CREB3L4, FASLG, GATA3, GZMK, HLA-DPB1, HSPB6, ITGA2B, KLF5, LCORL, LRRC32, NUF2, PLAU, PTGES2, PTGIR, SIGLEC14, TAGAP, TCL1A, TMBIM6, TNFRSF11A, TNFRSF6B
Column: Table_3.xlsx-immune_cell-Unnamed_18
Caption: immune cell-related signatures were obtained from the study of Charoentong et al. (12) ( **Table S3**)  Click here for additional data file

Genes (23): ADAMTS12, AKNA, BIRC5, CFHR3, CSF1, CSF3R, FCGR1A, GABARAP, IFI16, IGSF6, IL2RB, ISM2, LMNB1, LSP1, MC5R, PQBP1, PRC1, S100A8, SIGLEC6, ST8SIA4, TOX4, TREM1, ZCCHC2
Column: Table_3.xlsx-immune_cell-Unnamed_19
Caption: immune cell-related signatures were obtained from the study of Charoentong et al. (12) ( **Table S3**)  Click here for additional data file

Genes (21): ANK1, ARHGAP25, CDC25C, CHRM3, CSNK2A2, FN1, GPX1, HK3, ITIH2, LCK, LIME1, MICA, NDUFB9, PSAT1, S100A9, SLC18A2, STAB1, TAL1, TEX264, TREML1, UBA52
Column: Table_3.xlsx-immune_cell-Unnamed_20
Caption: immune cell-related signatures were obtained from the study of Charoentong et al. (12) ( **Table S3**)  Click here for additional data file

Genes (20): AMPD2, ANKRD22, CCL21, CDC7, CLEC7A, CSTA, FSTL1, IKZF1, KDM4C, KRT23, LTK, MPL, MPZL1, NCAM1, PKM, RGS1, RHOA, TFEC, ULBP1, VNN1
Column: Table_3.xlsx-immune_cell-Unnamed_21
Caption: immune cell-related signatures were obtained from the study of Charoentong et al. (12) ( **Table S3**)  Click here for additional data file

Genes (18): B3GALT2, CD27, CENPF, CLTB, COL23A1, CSTB, FABP1, FES, FUCA1, KIR2DS4, NCR2, NFKBIA, NKG7, PROK2, RTKN2, SFXN3, SLC25A37, TIPIN
Column: Table_3.xlsx-immune_cell-Unnamed_22
Caption: immune cell-related signatures were obtained from the study of Charoentong et al. (12) ( **Table S3**)  Click here for additional data file

Genes (18): C1orf162, CAMTA1, CD38, COL4A4, CTPS1, CXCR6, FABP5, GBP3, KIRREL3, NPL, NRP1, PIK3IP1, RALB, SAMSN1, SETD7, SIRPG, TNFSF14, TPK1
Column: Table_3.xlsx-immune_cell-Unnamed_23
Caption: immune cell-related signatures were obtained from the study of Charoentong et al. (12) ( **Table S3**)  Click here for additional data file

Genes (17): CCR9, CLEC17A, COL5A3, CTSD, DHFR, FADD, FZD2, GLS2, PDCD1LG2, PTRH2, RETNLB, SDCBP, SELL, SIK1, SMAD4, TREML4, UQCRB
Column: Table_3.xlsx-immune_cell-Unnamed_24
Caption: immune cell-related signatures were obtained from the study of Charoentong et al. (12) ( **Table S3**)  Click here for additional data file

Genes (17): CD40, CLEC9A, DAB1, EVI5, FST, GASK1B, GRB2, MFAP3L, NFATC2IP, PDCD6, RNF141, STX4, TIMM13, TRAT1, TRIB2, USP9Y, VNN2
Column: Table_3.xlsx-immune_cell-Unnamed_25
Caption: immune cell-related signatures were obtained from the study of Charoentong et al. (12) ( **Table S3**)  Click here for additional data file

Genes (14): DLEU7, GATA2, GSTA4, HNMT, LST1, MICB, MINPP1, PRDX1, PTGDR2, SEC14L1, TRADD, WIPF1, XPO6, ZAP70
Column: Table_3.xlsx-immune_cell-Unnamed_26
Caption: immune cell-related signatures were obtained from the study of Charoentong et al. (12) ( **Table S3**)  Click here for additional data file

Genes (13): BCL2, CLEC4C, DOC2B, GMPR, HELLS, IFT80, KIR2DL1, MSRB1, RAE1, RPS24, SLC15A3, VIM, ZCRB1
Column: Table_3.xlsx-immune_cell-Unnamed_27
Caption: immune cell-related signatures were obtained from the study of Charoentong et al. (12) ( **Table S3**)  Click here for additional data file

Genes (11): CD4, CDC5L, EMP1, EMP3, HDC, IL26, KIR2DL3, RAET1E, RPS7, TNFAIP2, XRCC6
Column: Table_3.xlsx-immune_cell-Unnamed_28
Caption: immune cell-related signatures were obtained from the study of Charoentong et al. (12) ( **Table S3**)  Click here for additional data file

Genes (10): CD300LF, F12, FGF18, HEY1, KIR3DL1, LAIR2, NME8, RPS9, SIGLEC7, UBD
Column: Table_3.xlsx-immune_cell-Unnamed_29
Caption: immune cell-related signatures were obtained from the study of Charoentong et al. (12) ( **Table S3**)  Click here for additional data file

Genes (9): ABTB1, ACTR3, DBNL, FRMD4A, FURIN, FUT5, HOXA1, KIR3DL2, SIGLEC9
Column: Table_3.xlsx-immune_cell-Unnamed_30
Caption: immune cell-related signatures were obtained from the study of Charoentong et al. (12) ( **Table S3**)  Click here for additional data file

Genes (9): CCL13, CRYBB1, FZR1, GAB3, HS2ST1, KLHL21, NCR1, RAB1A, TYRO3
Column: Table_3.xlsx-immune_cell-Unnamed_31
Caption: immune cell-related signatures were obtained from the study of Charoentong et al. (12) ( **Table S3**)  Click here for additional data file

Genes (7): CHST12, FOSL1, GATM, HRH1, HS3ST1, PHRF1, SLA
Column: Table_3.xlsx-immune_cell-Unnamed_32
Caption: immune cell-related signatures were obtained from the study of Charoentong et al. (12) ( **Table S3**)  Click here for additional data file

Genes (7): BCL11B, CLIC3, GFPT2, HLA-DQA2, IGFBP5, TSLP, WNT5B
Column: Table_3.xlsx-immune_cell-Unnamed_33
Caption: immune cell-related signatures were obtained from the study of Charoentong et al. (12) ( **Table S3**)  Click here for additional data file

Genes (6): CDH3, GPR25, IVNS1ABP, KANK2, SIGLEC5, SLC7A7
Column: Table_3.xlsx-immune_cell-Unnamed_34
Caption: immune cell-related signatures were obtained from the study of Charoentong et al. (12) ( **Table S3**)  Click here for additional data file

Genes (6): GREM2, KIR2DL2, LDB3, MYL6B, SLAMF9, SPP1
Column: Table_3.xlsx-immune_cell-Unnamed_35
Caption: immune cell-related signatures were obtained from the study of Charoentong et al. (12) ( **Table S3**)  Click here for additional data file

Paper: PMC10102422
